Gene lists read by software from the paper's tables and supplementary files (Rummagene). Names were converted to human gene symbols, whatever the organism studied; row order is not kept.

Genes (19): CCL21, CNBD1, CNTN5, CSMD1, GALNT17, GRM1, GRM5, MAPRE2, MSR1, NCKAP5, PARVA, PRRC2A, PSORS1C1, RIMS1, RYR3, SERPINB7, SPATA31F1, WDFY4, WWOX
Column: 41431_2020_699_MOESM1_ESM.xlsx-Table_S5_1-Unnamed_5
Caption: Version with tracked changes

Genes (14): CITED2, CTSC, FCHO2, HLA-C, IL11RA, KCNQ5, NRBF2, PLCL1, RAB38, RPP25L, SERPINB8, SLC18B1, TSPAN5, WDFY4
Column: 41431_2020_699_MOESM1_ESM.xlsx-Table_S5_2-Unnamed_5
Caption: Version with tracked changes

Genes (15): CITED2, CTSC, FCHO2, HLA-C, IL11RA, KCNQ5, MICAL2, NRBF2, PLCL1, RAB38, RPP25L, SERPINB8, SLC18B1, TSPAN5, WDFY4
Column: 41431_2020_699_MOESM1_ESM.xlsx-Table_S5_2-Unnamed_6
Caption: Version with tracked changes

Genes (922): ABCA1, ABCG2, ABHD14B, ABL1, ACOXL, ACTR2, ADAM12, ADAM15, ADAM22, ADAM32, ADAMTS1, ADAMTSL1, ADD3, ADGB, ADGRB3, ADGRE2, ADGRL1, ADGRL2, AFF4, AFG2A, AGPAT1, AK3, AKR1E2, ALDH18A1, ALDH1L1, ALDH1L2, ALG14, ANK3, ANKH, ANKRD46, ANKRD7, ANKS1B, ANO4, AP1G1, AP3B2, AP4E1, APBB1IP, APOLD1, ARAP1, ARF5, ARHGAP15, ARHGAP17, ARHGAP22, ARHGAP24, ARHGAP26, ARHGAP27, ARID5B, ARMC3, ASIC2, ASTN1, ASTN2, ATF6B, ATF7IP, ATG5, ATOSA, ATP2A2, ATP2C1, ATP6V1G2, ATP8B4, ATXN1, ATXN1L, ATXN7L1, AUTS2, B3GLCT, BACH2, BAG6, BANK1, BCCIP, BEST1, BLTP1, BMPER, BMPR1B, BNC2, BRINP1, BTNL2, C12orf42, C12orf75, C12orf76, C14orf39, C16orf95, C19orf81, C1QL1, C2CD3, C6orf15, C6orf47, C8orf34, CACNA2D3, CACNB1, CALB2, CALN1, CAMK1D, CAMSAP2, CAPN9, CARMIL1, CASTOR1, CATSPER4, CCDC102B, CCDC146, CCDC148, CCDC157, CCDC28B, CCDC30, CCDC88A, CCDC9B, CCHCR1, CCL19, CCL21, CCNG2, CCT7, CD109, CD38, CD96, CDC14A, CDH11, CDH20, CDH8, CDHR3, CDKAL1, CDKN1B, CDKN2A, CDKN2B, CDSN, CELSR2, CEP120, CERS6, CFAP298, CFAP298-TCP10L, CFAP418, CFAP69, CFTR, CHAT, CHCHD3, CIMAP2, CIPC, CIROZ, CKM, CLIC1, CLRN2, CLSTN2, CLVS2, CMPK1, CMTR1, CNBD1, CNN3, CNOT6L, CNTFR, CNTLN, CNTN5, CNTNAP2, CNTNAP5, COBLL1, COL11A1, COL11A2, COL1A2, COL22A1, COL4A3, COL5A3, COP1, COX16, COX4I1, CPE, CPED1, CPNE4, CPPED1, CRACD, CRADD, CREBRF, CRHR1, CRIM1, CRIPTO, CRTC1, CRYZ, CSMD1, CSNK1G3, CSNK2B, CSRNP3, CSRP2, CTNNA2, CTNNA3, CTNNAL1, CTNNBL1, CTXND1, CUEDC1, CWC22, CXADR, CYP19A1, CYRIB, DAAM2, DAB1, DBNL, DCAF12, DCBLD1, DCDC2B, DCHS2, DCLK1, DDAH1, DDR1, DDX39B, DDX60L, DEPDC1, DEPDC5, DEPTOR, DHCR24, DHDDS, DHX32, DISP1, DKK2, DLEU7, DLGAP3, DMXL2, DNAAF4, DNAH11, DNAH14, DNAH5, DNAI1, DNAI7, DNAJC28, DOCK2, DOCK4, DOK2, DONSON, DPF3, DPYSL2, DRD2, DRD5, DTNA, DTNBP1, DXO, DYM, DYSF, E2F4, E2F7, ECHDC1, EDNRB, EFNA3, EFNA4, EFNA4-EFNA3, EFNA5, EGFL8, EGFLAM, EGLN2, EGLN3, EHBP1, EHBP1L1, EIF3E, ELMO3, ELP1, EMC2, EMC8, EMCN, EMID1, EMSY, ENTHD1, ENTPD1, EPB41, EPHA5, EPHB1, EPHB2, EPN3, EPYC, ERBB4, ERCC2, ERCC6, ESR1, ESRRG, ETFA, EXOC4, EXOSC2, FAF1, FAM107B, FAM110D, FAM114A2, FAM163A, FAM167B, FAM170B, FAM217B, FAM219A, FAM78A, FAM89A, FANK1, FAR1, FBN2, FBXO41, FCHO2, FHIT, FHOD3, FIRRM, FKBPL, FMN2, FMO4, FOXA3, FPGT-TNNI3K, FRA10AC1, FREM1, FREM2, FRMD3, FRMD4B, FRMD8, FRRS1L, FSCN3, FSTL5, FTH1, FXYD1, FXYD3, FXYD7, FYB1, FYCO1, GALNT13, GALNT16, GALNT17, GAREM1, GART, GAS2L3, GATA3, GCC1, GCLC, GDNF, GDPD4, GFM1, GGCT, GIGYF2, GJC2, GJC3, GKN2, GLDN, GLI3, GLIS3, GLP1R, GNAQ, GOPC, GPANK1, GPATCH8, GPC2, GPR158, GRB14, GRHL2, GRIA1, GRIN3A, GRIP1, GRM3, GRM5, GRXCR1, GSAP, GSTCD, GSTM5, GTF2H4, GUK1, GVQW3, HACD2, HAP1, HAPLN1, HELB, HERC2, HGD, HHAT, HIBADH, HIPK3, HLA-B, HLA-DMA, HLA-DQA1, HMCN2, HOOK2, HP, HPR, HPSE2, HR, HS6ST3, HSD11B1L, HSD17B12, HTR7, IBTK, IDO2, IFNGR2, IFT81, IGF1, IL18, IL6, IL7, INO80B, INSYN2B, INTS12, INTS6, IP6K2, IPO7, IQCC, IST1, ITGA2B, ITGA8, ITGB8, ITM2B, ITM2C, ITPR1, JAK2, JAZF1, JCAD, JUP, KCNB2, KCNG4, KCNH1, KCNJ13, KCNK1, KCNMA1, KCNN3, KCNQ5, KCNS2, KCTD1, KCTD8, KHDC1, KHDRBS3, KIAA0232, KIAA1217, KIF13A, KIRREL3, KLC3, KLF4, KLF5, KLF7, KLHL3, KLHL32, KNSTRN, KREMEN1, KRT10, KRT40, KRT7, KRT86, KRTAP3-2, KRTAP3-3, KRTAP4-1, KRTAP9-1, LAMA2, LAMB1, LARGE1, LBX2, LCK, LDB2, LGALS1, LGI4, LHFPL3, LIMD1, LINC02210-CRHR1, LINGO4, LMTK2, LMX1B, LONP1, LONRF2, LPAR1, LPP, LRBA, LRFN5, LRIG3, LRP1, LRP1B, LRP2, LRP5, LRRC2, LRRC4C, LRRC7, LRRN2, LRRTM1, LRRTM3, LSAMP, LTBP1, LXN, LYN, LYST, MAF, MAGI2, MAML2, MAML3, MAP1B, MAP2K4, MAP3K2, MAP3K20, MAP3K7, MAPRE2, MAPT, MARK4, MARVELD3, MATN1, MATN2, MBTD1, MDC1, ME1, MFAP3, MFF, MFSD1, MGAT4C, MGAT5, MGAT5B, MGLL, MICAL2, MIPOL1, MLEC, MLF1, MLXIPL, MMP21, MMP26, MOGS, MOXD1, MRPS33, MSH5, MSR1, MSRB3, MTMR6, MUC21, MVB12B, MXI1, MYBPC1, MYCBPAP, MYLIP, MYO3B, MYO9B, MYRFL, NAT1, NAV2, NCALD, NCKAP5, NDUFAF6, NDUFB6, NEGR1, NEK1, NELL1, NENF, NEUROD6, NFASC, NFE2L2, NFIL3, NFKBIL1, NFX1, NGF, NKAIN3, NLGN1, NOX3, NPNT, NR2C2AP, NR3C2, NR4A2, NR6A1, NRCAM, NRG1, NRM, NRXN3, NSL1, NT5DC3, NTNG2, NUDT9, NUF2, NUP54, NUP98, NVL, NXPE1, NXPE4, OBSCN, ODR4, OLFM3, OPRD1, OR2J2, OR51A7, OR51S1, OR5V1, OSBP2, OTOGL, OXSR1, P4HA3, PABPC4, PALLD, PAM, PANK1, PARVA, PBXIP1, PCBP4, PCDH15, PCDH17, PCGF1, PDE11A, PDE1C, PDE4D, PDE6C, PDE8A, PDXP, PELI1, PGAM2, PHACTR2, PHACTR4, PHF24, PHLPP2, PHTF2, PIBF1, PID1, PIK3C2B, PIK3R1, PINX1, PIP4K2A, PKHD1, PLA2G4F, PLAGL1, PLCH1, PLEKHG1, PLPP3, PLXDC1, PLXNA1, PLXNA4, PMFBP1, PMVK, POLI, POLM, POLR1B, POLR1C, POM121L12, PON1, PON3, POU5F1, PP2D1, PPA1, PPM1H, PPP1R10, PPP1R12B, PPP1R18, PPP2CB, PPP2R2B, PPP2R5E, PPP6R3, PPT2, PRADC1, PRELID2, PRG4, PRICKLE2, PRKCE, PRKD3, PRKG1, PRPF40A, PRPS1L1, PRR15, PRRC2A, PSD3, PSORS1C1, PSORS1C2, PSRC1, PTGER3, PTGFR, PTP4A2, PTPN14, PTPRD, PTPRG, PTPRK, PTPRR, PTRH1, QDPR, RAB11FIP5, RAB38, RAB3IP, RAB4B, RAD51B, RAF1, RAI14, RALYL, RAP1B, RARB, RARRES1, RASAL2, RASGEF1B, RASSF3, RBFOX1, RBM20, RBMS3, RELN, RFXANK, RGL4, RGS18, RGS6, RHOBTB1, RHOT1, RIMS1, RIMS4, RIT2, RNASEH2A, RNF146, RNF215, RNF220, RNGTT, ROBO2, RORC, RP9, RPL19, RPL36, RPP21, RSBN1L, RTN1, RTP3, RUNX1, RUNX2, RXFP1, RYR3, SAPCD1, SARDH, SASH1, SCAI, SCEL, SCN2A, SCYL2, SDK1, SEC11C, SEC14L2, SEC16B, SEC23IP, SEMA3D, SEMA5A, SEMA6D, SERGEF, SERPINE3, SETD7, SF3A1, SF3A3, SFMBT1, SGCD, SH3BP1, SH3GL2, SH3GL3, SHC1, SHC3, SHFL, SHISA6, SHISA9, SIAH3, SIK3, SIPA1L1, SIPA1L2, SIX6, SKAP2, SKIC2, SLAIN1, SLC10A1, SLC17A8, SLC20A1, SLC22A15, SLC25A21, SLC2A9, SLC35F1, SLC39A8, SLC41A2, SLC41A3, SLC49A4, SLC4A5, SLC5A7, SLC8A1, SLC9A9, SLCO1B3, SLCO1B3-SLCO1B7, SLCO3A1, SLITRK3, SMAD6, SMAD9, SMYD5, SNORC, SNX10, SOCS2, SON, SORBS2, SOX7, SP3, SPSB4, SRPK2, SRSF5, ST18, ST8SIA1, STAG3, STARD10, STEAP2, STIL, STK3, STON1-GTF2A1L, STON2, STPG2, STXBP1, SUMF1, SUPT3H, SYCP2, SYMPK, SYNE1, SYNGAP1, SYNJ2BP, SYNJ2BP-COX16, SYT2, SYT3, SYT6, SYTL2, TAF1L, TAF4B, TAF5, TAFA2, TAL1, TASOR2, TAT, TATDN3, TBC1D10A, TBC1D30, TBC1D5, TBX21, TCEANC2, TCF19, TDRKH, TEAD1, TEK, TENM2, TENM4, TEX12, TEX15, TFPI, TFR2, TGFBR1, THADA, THEMIS, THUMPD2, TIAM1, TIAM2, TLR4, TMEM108, TMEM117, TMEM161A, TMEM161B, TMEM178B, TMEM245, TMEM266, TMEM268, TMEM50B, TMEM53, TMEM63C, TMEM71, TMPRSS11F, TMX4, TNFAIP8, TNIK, TNNI3K, TNPO1, TNRC6A, TNXB, TOMM20, TOPORS, TOR2A, TP53I11, TPCN2, TPR, TRAF3IP2, TRDN, TRIM39, TRIM39-RPP21, TRIM4, TRIM63, TRIO, TRIQK, TSBP1, TSHZ3, TSPAN18, TSPAN5, TTC13, TTC16, TTC22, TTC27, TTC28, TTC29, TTC4, TTC7A, TTL, TUBB, TXLNA, TXNDC12, TXNL4B, TYW3, TZMP1, UBAP2, UBXN8, UGGT2, UNC13B, UNC13C, UROS, USH1C, USH2A, UTRN, VAC14, VARS1, VARS2, VNN1, VPS13A, VPS13B, VSTM4, VWA7, WBP1, WDFY3, WDFY4, WDPCP, WDR70, WHR1, WIPF3, WLS, WNT11, WNT9A, WWOX, XKR4, XPO5, XPR1, ZBTB7B, ZC3H7A, ZCCHC10, ZDHHC21, ZDHHC22, ZFHX3, ZFP64, ZFPM2, ZMYND12, ZNF12, ZNF143, ZNF177, ZNF3, ZNF333, ZNF385B, ZNF559, ZNF559-ZNF177, ZNF653, ZNF710, ZNF804B, ZNF821, ZPLD1
Column: 41431_2020_699_MOESM1_ESM.xlsx-Table_S5_7-Unnamed_9
Caption: Version with tracked changes

Genes (922): ABCA1, ABCG2, ABHD14B, ABL1, ACOXL, ACTR2, ADAM12, ADAM15, ADAM22, ADAM32, ADAMTS1, ADAMTSL1, ADD3, ADGB, ADGRB3, ADGRE2, ADGRL1, ADGRL2, AFF4, AFG2A, AGPAT1, AK3, AKR1E2, ALDH18A1, ALDH1L1, ALDH1L2, ALG14, ANK3, ANKH, ANKRD46, ANKRD7, ANKS1B, ANO4, AP1G1, AP3B2, AP4E1, APBB1IP, APOLD1, ARAP1, ARF5, ARHGAP15, ARHGAP17, ARHGAP22, ARHGAP24, ARHGAP26, ARHGAP27, ARID5B, ARMC3, ASIC2, ASTN1, ASTN2, ATF6B, ATF7IP, ATG5, ATOSA, ATP2A2, ATP2C1, ATP6V1G2, ATP8B4, ATXN1, ATXN1L, ATXN7L1, AUTS2, B3GLCT, BACH2, BAG6, BANK1, BCCIP, BEST1, BLTP1, BMPER, BMPR1B, BNC2, BRINP1, BTNL2, C10orf67, C12orf42, C12orf75, C12orf76, C14orf39, C16orf95, C19orf81, C1QL1, C2CD3, C6orf15, C6orf47, C8orf34, CACNA2D3, CACNB1, CALB2, CALN1, CAMK1D, CAMSAP2, CAPN9, CARMIL1, CASTOR1, CATSPER4, CCDC102B, CCDC146, CCDC148, CCDC157, CCDC28B, CCDC30, CCDC88A, CCDC9B, CCHCR1, CCL19, CCL21, CCNG2, CCT7, CD109, CD38, CD96, CDC14A, CDH11, CDH20, CDH8, CDHR3, CDKAL1, CDKN1B, CDKN2A, CDKN2B, CDSN, CELSR2, CEP120, CERS6, CFAP298, CFAP418, CFAP69, CFTR, CHAT, CHCHD3, CIMAP2, CIPC, CIROZ, CKM, CLIC1, CLRN2, CLSTN2, CLVS2, CMPK1, CMTR1, CNBD1, CNN3, CNOT6L, CNTFR, CNTLN, CNTN5, CNTNAP2, CNTNAP5, COBLL1, COL11A1, COL11A2, COL1A2, COL22A1, COL4A3, COL5A3, COP1, COX16, COX4I1, CPE, CPED1, CPNE4, CPPED1, CRACD, CRADD, CREBRF, CRHR1, CRIM1, CRIPTO, CRTC1, CRYZ, CSMD1, CSNK1G3, CSNK2B, CSRNP3, CSRP2, CTNNA2, CTNNA3, CTNNAL1, CTNNBL1, CUEDC1, CWC22, CXADR, CYP19A1, CYRIB, DAAM2, DAB1, DBNL, DCAF12, DCBLD1, DCDC2B, DCHS2, DCLK1, DDAH1, DDR1, DDX39B, DDX60L, DEPDC1, DEPDC5, DEPTOR, DHCR24, DHDDS, DHX32, DISP1, DKK2, DLEU7, DLGAP3, DMXL2, DNAAF4, DNAH11, DNAH14, DNAH5, DNAI1, DNAI7, DNAJC28, DOCK2, DOCK4, DOK2, DONSON, DPF3, DPYSL2, DRD2, DRD5, DTNA, DTNBP1, DXO, DYM, DYSF, E2F4, E2F7, ECHDC1, EDNRB, EFNA3, EFNA4, EFNA5, EGFL8, EGFLAM, EGLN2, EGLN3, EHBP1, EHBP1L1, EIF3E, ELMO3, ELP1, EMC2, EMC8, EMCN, EMID1, EMSY, ENTHD1, ENTPD1, EPB41, EPHA5, EPHB1, EPHB2, EPN3, EPYC, ERBB4, ERCC2, ERCC6, ESR1, ESRRG, ETFA, EXOC4, EXOSC2, FAF1, FAM107B, FAM110D, FAM114A2, FAM163A, FAM167B, FAM170B, FAM217B, FAM219A, FAM78A, FAM89A, FANK1, FAR1, FBN2, FBXO41, FCHO2, FHIT, FHOD3, FIRRM, FKBPL, FMN2, FMO4, FOXA3, FPGT-TNNI3K, FRA10AC1, FREM1, FREM2, FRMD3, FRMD4B, FRMD8, FRRS1L, FSCN3, FSTL5, FTH1, FXYD1, FXYD3, FXYD7, FYB1, FYCO1, GALNT13, GALNT16, GALNT17, GAREM1, GART, GAS2L3, GATA3, GCC1, GCLC, GDNF, GDPD4, GFM1, GGCT, GIGYF2, GJC2, GJC3, GKN2, GLDN, GLI3, GLIS3, GLP1R, GNAQ, GOPC, GPANK1, GPATCH8, GPC2, GPR158, GRB14, GRHL2, GRIA1, GRIN3A, GRIP1, GRM3, GRM5, GRXCR1, GSAP, GSTCD, GSTM5, GTF2H4, GUK1, HACD2, HAP1, HAPLN1, HELB, HERC2, HGD, HHAT, HIBADH, HIPK3, HLA-B, HLA-DMA, HLA-DQA1, HMCN2, HOOK2, HP, HPR, HPSE2, HR, HS6ST3, HSD11B1L, HSD17B12, HTR7, IBTK, IDO2, IFNGR2, IFT81, IGF1, IL18, IL6, IL7, INO80B, INSYN2B, INTS12, INTS6, IP6K2, IPO7, IQCC, IST1, ITGA2B, ITGA8, ITGB8, ITM2B, ITM2C, ITPR1, JAK2, JAZF1, JCAD, JUP, KCNB2, KCNG4, KCNH1, KCNJ13, KCNK1, KCNMA1, KCNN3, KCNQ5, KCNS2, KCTD1, KCTD8, KHDC1, KHDRBS3, KIAA0232, KIAA1217, KIF13A, KIRREL3, KLC3, KLF4, KLF5, KLF7, KLHL3, KLHL32, KNSTRN, KREMEN1, KRT10, KRT40, KRT7, KRT86, KRTAP3-2, KRTAP3-3, KRTAP4-1, KRTAP9-1, LAMA2, LAMB1, LARGE1, LBX2, LCK, LDB2, LGALS1, LGI4, LHFPL3, LIMD1, LINGO4, LMTK2, LMX1B, LONP1, LONRF2, LPAR1, LPP, LRBA, LRFN5, LRIG3, LRP1, LRP1B, LRP2, LRP5, LRRC2, LRRC4C, LRRC7, LRRN2, LRRTM1, LRRTM3, LSAMP, LTBP1, LXN, LYN, LYST, MAF, MAGI2, MAML2, MAML3, MAP1B, MAP2K4, MAP3K2, MAP3K20, MAP3K7, MAPRE2, MAPT, MARK4, MARVELD3, MATN1, MATN2, MBTD1, MDC1, ME1, MFAP3, MFF, MFSD1, MGAT4C, MGAT5, MGAT5B, MGLL, MICAL2, MIPOL1, MLEC, MLF1, MLXIPL, MMP21, MMP26, MOGS, MOXD1, MRPS33, MSH5, MSR1, MSRB3, MTMR6, MUC21, MVB12B, MXI1, MYBPC1, MYCBPAP, MYLIP, MYO3B, MYO9B, MYRFL, NAT1, NAV2, NCALD, NCKAP5, NDUFAF6, NDUFB6, NEGR1, NEK1, NELL1, NENF, NEUROD6, NFASC, NFE2L2, NFIL3, NFKBIL1, NFX1, NGF, NKAIN3, NLGN1, NOX3, NPNT, NR2C2AP, NR3C2, NR4A2, NR6A1, NRCAM, NRG1, NRM, NRXN3, NSL1, NT5DC3, NTNG2, NUDT9, NUF2, NUP54, NUP98, NVL, NXPE1, NXPE4, OBSCN, ODR4, OLFM3, OPRD1, OR2J2, OR51A7, OR51S1, OR5V1, OSBP2, OTOGL, OXSR1, P4HA3, PABPC4, PAK6, PALLD, PALM2AKAP2, PAM, PANK1, PARVA, PBXIP1, PCBP4, PCDH15, PCDH17, PCGF1, PDE11A, PDE1C, PDE4D, PDE6C, PDE8A, PDXP, PELI1, PGAM2, PGBD3, PHACTR2, PHACTR4, PHLPP2, PHTF2, PIBF1, PID1, PIK3C2B, PIK3R1, PINX1, PIP4K2A, PKD1L3, PKHD1, PLA2G4F, PLAGL1, PLCH1, PLEKHG1, PLPP3, PLXDC1, PLXNA1, PLXNA4, PMFBP1, PMVK, POLI, POLM, POLR1B, POLR1C, POM121L12, PON1, PON3, POU5F1, PP2D1, PPA1, PPM1H, PPP1R10, PPP1R12B, PPP1R18, PPP2CB, PPP2R2B, PPP2R5E, PPP6R3, PPT2, PRADC1, PRELID2, PRG4, PRICKLE2, PRKCE, PRKD3, PRKG1, PRPF40A, PRPS1L1, PRR15, PRRC2A, PRRC2B, PSD3, PSORS1C1, PSORS1C2, PSRC1, PTGER3, PTGFR, PTP4A2, PTPN14, PTPRD, PTPRG, PTPRK, PTPRR, PTRH1, QDPR, RAB11FIP5, RAB38, RAB3IP, RAB4B, RAD51B, RAF1, RAI14, RALYL, RAP1B, RARB, RARRES1, RASAL2, RASGEF1B, RASSF3, RBFOX1, RBM20, RBMS3, RELN, RFXANK, RGL4, RGS18, RGS6, RHOBTB1, RHOT1, RIMS1, RIMS4, RIT2, RNASEH2A, RNF146, RNF215, RNF220, RNGTT, ROBO2, RORC, RP9, RPL19, RPL36, RPP21, RSBN1L, RTN1, RTP3, RUNX1, RUNX2, RXFP1, RYR3, SAPCD1, SARDH, SASH1, SCAI, SCEL, SCN2A, SCYL2, SDHD, SDK1, SEC11C, SEC14L2, SEC16B, SEC23IP, SEMA3D, SEMA5A, SEMA6D, SERGEF, SERPINE3, SETD7, SF3A1, SF3A3, SFMBT1, SGCD, SH3BP1, SH3GL2, SH3GL3, SHC1, SHC3, SHFL, SHISA6, SHISA9, SIAH3, SIK3, SIPA1L1, SIPA1L2, SIX6, SKAP2, SKIC2, SLAIN1, SLC10A1, SLC17A8, SLC20A1, SLC22A15, SLC25A21, SLC2A9, SLC35F1, SLC39A8, SLC41A2, SLC41A3, SLC49A4, SLC4A5, SLC5A7, SLC8A1, SLC9A9, SLCO1B3, SLCO3A1, SLITRK3, SMAD6, SMAD9, SMYD5, SNORC, SNX10, SOCS2, SON, SORBS2, SOX7, SP3, SPSB4, SRPK2, SRSF5, ST18, ST8SIA1, STAG3, STARD10, STEAP2, STIL, STK3, STON1-GTF2A1L, STON2, STPG2, STXBP1, SUMF1, SUPT3H, SYCP2, SYMPK, SYNE1, SYNGAP1, SYNJ2BP, SYNJ2BP-COX16, SYT2, SYT3, SYT6, SYTL2, TAF1L, TAF4B, TAF5, TAFA2, TAL1, TASOR2, TAT, TATDN3, TBC1D10A, TBC1D30, TBC1D5, TBX21, TCEANC2, TCF19, TDRKH, TEAD1, TEK, TENM2, TENM4, TEX12, TEX15, TFPI, TFR2, TGFBR1, THADA, THEMIS, THUMPD2, TIAM1, TIAM2, TLR4, TMEM108, TMEM117, TMEM161A, TMEM161B, TMEM178B, TMEM245, TMEM266, TMEM268, TMEM50B, TMEM53, TMEM63C, TMEM71, TMPRSS11F, TMX4, TNFAIP8, TNIK, TNNI3K, TNPO1, TNRC6A, TNXB, TOMM20, TOPORS, TOR2A, TP53I11, TPCN2, TPR, TRAF3IP2, TRDN, TRIM39, TRIM39-RPP21, TRIM4, TRIM63, TRIO, TRIQK, TSBP1, TSHZ3, TSPAN18, TSPAN5, TTC13, TTC16, TTC22, TTC27, TTC28, TTC29, TTC4, TTC7A, TTL, TUBB, TXLNA, TXNDC12, TXNL4B, TYW3, TZMP1, UBAP2, UBXN8, UGGT2, UNC13B, UNC13C, UROS, USH1C, USH2A, UTRN, VAC14, VARS1, VARS2, VNN1, VPS13A, VPS13B, VSTM4, VWA7, WBP1, WDFY3, WDFY4, WDPCP, WDR70, WHR1, WIPF3, WLS, WNT11, WNT9A, WWOX, XKR4, XPO5, XPR1, ZBTB7B, ZC3H7A, ZCCHC10, ZDHHC21, ZDHHC22, ZFHX3, ZFP64, ZFPM2, ZMYND12, ZNF12, ZNF143, ZNF177, ZNF3, ZNF333, ZNF385B, ZNF559, ZNF559-ZNF177, ZNF653, ZNF710, ZNF804B, ZNF821, ZPLD1
Column: 41431_2020_699_MOESM1_ESM.xlsx-Table_S5_7-Unnamed_10
Caption: Version with tracked changes

Genes (835): ABCA1, ABCG2, ABL1, ACOXL, ACTR2, ADAM12, ADAM15, ADAM22, ADAM32, ADAMTS1, ADAMTSL1, ADD3, ADGB, ADGRB3, ADGRE2, ADGRL1, ADGRL2, AFF4, AFG2A, AGPAT1, AK3, ALDH18A1, ALDH1L1, ALDH1L2, ALG14, ANK3, ANKH, ANKRD7, ANKS1B, ANO4, AP1G1, AP3B2, AP4E1, APBB1IP, ARAP1, ARF5, ARHGAP15, ARHGAP17, ARHGAP22, ARHGAP24, ARHGAP26, ARHGAP27, ARID5B, ARMC3, ASIC2, ASTN1, ASTN2, ATF6B, ATF7IP, ATG5, ATOSA, ATP2A2, ATP2C1, ATP6V1G2, ATP8B4, ATXN1, ATXN1L, ATXN7L1, AUTS2, B3GLCT, BACH2, BAG6, BCCIP, BEST1, BLTP1, BMPER, BMPR1B, BNC2, BRINP1, BTNL2, C12orf42, C12orf75, C12orf76, C14orf39, C16orf95, C19orf81, C1QL1, C2CD3, C6orf15, C6orf47, C8orf34, CACNA2D3, CACNB1, CALB2, CALN1, CAMK1D, CAMSAP2, CARMIL1, CASTOR1, CATSPER4, CCDC102B, CCDC146, CCDC148, CCDC157, CCDC30, CCDC88A, CCDC9B, CCHCR1, CCL19, CCNG2, CCT7, CD109, CD38, CD96, CDH11, CDH8, CDKAL1, CDKN1B, CDKN2B, CDSN, CELSR2, CEP120, CERS6, CFAP298, CFAP418, CFAP69, CFTR, CHAT, CHCHD3, CIMAP2, CIPC, CIROZ, CKM, CLIC1, CLRN2, CLVS2, CMPK1, CMTR1, CNBD1, CNN3, CNOT6L, CNTFR, CNTN5, CNTNAP2, CNTNAP5, COBLL1, COL11A1, COL11A2, COL1A2, COL22A1, COL4A3, COL5A3, COP1, COX16, COX4I1, CPE, CPED1, CPNE4, CRACD, CRADD, CREBRF, CRHR1, CRIM1, CRIPTO, CRTC1, CSMD1, CSNK1G3, CSNK2B, CSRNP3, CSRP2, CTNNA2, CTNNA3, CTNNAL1, CTNNBL1, CUEDC1, CWC22, CXADR, CYRIB, DAAM2, DAB1, DBNL, DCAF12, DCBLD1, DCHS2, DCLK1, DDAH1, DDR1, DDX39B, DEPDC1, DEPDC5, DEPTOR, DHCR24, DHDDS, DHX32, DISP1, DKK2, DLGAP3, DNAAF4, DNAH11, DNAH14, DNAH5, DNAI1, DNAI7, DNAJC28, DOCK2, DOCK4, DOK2, DONSON, DPF3, DPYSL2, DRD2, DRD5, DTNA, DTNBP1, DXO, DYM, DYSF, E2F4, E2F7, ECHDC1, EDNRB, EFNA3, EFNA4, EFNA5, EGFL8, EGLN2, EGLN3, EHBP1, EHBP1L1, EIF3E, ELMO3, ELP1, EMC2, EMC8, EMCN, EMID1, EMSY, ENTHD1, EPB41, EPHA5, EPHB1, EPHB2, ERBB4, ERCC2, ESR1, ESRRG, ETFA, EXOC4, EXOSC2, FAF1, FAM107B, FAM110D, FAM114A2, FAM167B, FAM217B, FAM78A, FAM89A, FANK1, FAR1, FBN2, FBXO41, FCHO2, FHIT, FHOD3, FIRRM, FKBPL, FMN2, FMO4, FOXA3, FPGT-TNNI3K, FRA10AC1, FREM1, FRMD3, FRMD4B, FRMD8, FRRS1L, FSCN3, FSTL5, FTH1, FXYD3, FYB1, FYCO1, GALNT13, GALNT16, GALNT17, GAREM1, GART, GAS2L3, GCC1, GCLC, GDNF, GDPD4, GFM1, GGCT, GIGYF2, GJC2, GJC3, GKN2, GLI3, GLIS3, GLP1R, GNAQ, GOPC, GPANK1, GPATCH8, GPC2, GPR158, GRB14, GRHL2, GRIA1, GRIN3A, GRIP1, GRM3, GRM5, GSAP, GSTCD, GSTM5, GTF2H4, GUK1, HACD2, HAP1, HAPLN1, HELB, HERC2, HGD, HIBADH, HLA-B, HLA-DMA, HLA-DQA1, HMCN2, HOOK2, HP, HPR, HPSE2, HR, HS6ST3, HSD11B1L, HSD17B12, HTR7, IBTK, IDO2, IFNGR2, IFT81, IGF1, IL18, IL7, INO80B, INSYN2B, INTS12, INTS6, IP6K2, IST1, ITGA2B, ITGA8, ITGB8, ITM2B, ITM2C, ITPR1, JAZF1, JCAD, JUP, KCNB2, KCNG4, KCNH1, KCNJ13, KCNK1, KCNN3, KCNQ5, KCTD1, KCTD8, KHDC1, KHDRBS3, KIAA0232, KIAA1217, KIF13A, KIRREL3, KLC3, KLF4, KLF5, KLF7, KLHL3, KLHL32, KNSTRN, KREMEN1, KRT10, KRT40, KRT7, KRTAP3-2, KRTAP3-3, KRTAP4-1, KRTAP9-1, LAMA2, LAMB1, LARGE1, LBX2, LCK, LDB2, LGALS1, LGI4, LHFPL3, LIMD1, LINGO4, LMTK2, LMX1B, LONP1, LONRF2, LPAR1, LPP, LRBA, LRFN5, LRIG3, LRP1, LRP1B, LRP2, LRP5, LRRC2, LRRC4C, LRRC7, LRRTM1, LRRTM3, LSAMP, LTBP1, LXN, LYN, LYST, MAF, MAGI2, MAML2, MAML3, MAP1B, MAP2K4, MAP3K2, MAP3K20, MAP3K7, MAPRE2, MARVELD3, MATN1, MATN2, MBTD1, MDC1, ME1, MFAP3, MFF, MFSD1, MGAT4C, MGAT5, MGAT5B, MGLL, MICAL2, MIPOL1, MLEC, MLF1, MLXIPL, MMP21, MMP26, MOGS, MOXD1, MRPS33, MSH5, MSR1, MSRB3, MTMR6, MUC21, MVB12B, MXI1, MYLIP, MYO3B, MYO9B, NAT1, NAV2, NCALD, NCKAP5, NDUFAF6, NDUFB6, NEGR1, NEK1, NELL1, NENF, NEUROD6, NFASC, NFE2L2, NFIL3, NFKBIL1, NFX1, NGF, NKAIN3, NLGN1, NOX3, NPNT, NR2C2AP, NR3C2, NR4A2, NR6A1, NRCAM, NRG1, NRM, NRXN3, NSL1, NT5DC3, NTNG2, NUDT9, NUF2, NVL, NXPE1, NXPE4, OBSCN, ODR4, OLFM3, OPRD1, OR51A7, OR51S1, OR5V1, OSBP2, OTOGL, OXSR1, P4HA3, PABPC4, PAK6, PALLD, PALM2AKAP2, PAM, PANK1, PARVA, PBXIP1, PCDH15, PCDH17, PCGF1, PDE11A, PDE1C, PDE6C, PDE8A, PDXP, PELI1, PGAM2, PHACTR2, PHACTR4, PHLPP2, PHTF2, PIBF1, PIK3C2B, PIK3R1, PINX1, PIP4K2A, PKD1L3, PKHD1, PLA2G4F, PLAGL1, PLCH1, PLEKHG1, PLPP3, PLXNA1, PMFBP1, PMVK, POLI, POLM, POLR1B, POM121L12, POU5F1, PP2D1, PPA1, PPM1H, PPP1R12B, PPP1R18, PPP2CB, PPP2R2B, PPP2R5E, PPP6R3, PPT2, PRADC1, PRELID2, PRG4, PRKCE, PRKG1, PRPF40A, PRPS1L1, PRR15, PRRC2A, PRRC2B, PSD3, PSORS1C1, PSORS1C2, PSRC1, PTGER3, PTGFR, PTP4A2, PTPN14, PTPRG, PTPRK, PTPRR, PTRH1, QDPR, RAB11FIP5, RAB38, RAB4B, RAD51B, RAF1, RAI14, RALYL, RARB, RARRES1, RASAL2, RASGEF1B, RASSF3, RBFOX1, RBM20, RBMS3, RELN, RFXANK, RGL4, RGS6, RHOBTB1, RHOT1, RIMS1, RIT2, RNASEH2A, RNF146, RNF215, RNF220, RNGTT, ROBO2, RORC, RP9, RPL19, RPL36, RPP21, RSBN1L, RTN1, RTP3, RUNX1, RUNX2, RXFP1, RYR3, SAPCD1, SARDH, SASH1, SCAI, SCEL, SCN2A, SCYL2, SDHD, SDK1, SEC11C, SEC14L2, SEC16B, SEC23IP, SEMA3D, SEMA5A, SEMA6D, SERPINE3, SETD7, SF3A1, SF3A3, SFMBT1, SGCD, SH3BP1, SH3GL2, SH3GL3, SHC1, SHC3, SHFL, SHISA6, SHISA9, SIAH3, SIK3, SIPA1L1, SIPA1L2, SIX6, SKAP2, SKIC2, SLAIN1, SLC10A1, SLC17A8, SLC20A1, SLC22A15, SLC25A21, SLC2A9, SLC35F1, SLC39A8, SLC41A2, SLC41A3, SLC49A4, SLC4A5, SLC5A7, SLC8A1, SLC9A9, SLCO1B3, SLCO3A1, SMAD9, SMYD5, SNX10, SOCS2, SON, SORBS2, SOX7, SP3, SPSB4, SRPK2, SRSF5, ST18, ST8SIA1, STAG3, STARD10, STEAP2, STIL, STK3, STON1-GTF2A1L, STON2, STPG2, STXBP1, SUMF1, SUPT3H, SYCP2, SYMPK, SYNE1, SYNGAP1, SYNJ2BP, SYNJ2BP-COX16, SYT3, SYT6, SYTL2, TAF1L, TAF4B, TAF5, TAFA2, TAL1, TASOR2, TAT, TATDN3, TBC1D10A, TBC1D30, TBC1D5, TBX21, TCEANC2, TCF19, TDRKH, TEAD1, TENM2, TENM4, TEX12, TEX15, TFPI, TFR2, TGFBR1, THADA, THEMIS, THUMPD2, TIAM1, TIAM2, TLR4, TMEM108, TMEM161A, TMEM161B, TMEM178B, TMEM245, TMEM266, TMEM50B, TMEM53, TMEM63C, TMEM71, TMPRSS11F, TMX4, TNFAIP8, TNIK, TNNI3K, TNPO1, TNRC6A, TNXB, TOMM20, TOPORS, TOR2A, TP53I11, TPCN2, TPR, TRAF3IP2, TRDN, TRIM39, TRIM39-RPP21, TRIM4, TRIM63, TRIO, TSBP1, TSHZ3, TSPAN18, TSPAN5, TTC13, TTC16, TTC22, TTC27, TTC28, TTC29, TTC7A, TTL, TUBB, TXLNA, TXNDC12, TXNL4B, TYW3, TZMP1, UBAP2, UBXN8, UGGT2, UNC13B, UNC13C, UROS, USH1C, UTRN, VARS1, VARS2, VNN1, VPS13A, VPS13B, VSTM4, VWA7, WBP1, WDFY3, WDFY4, WDPCP, WDR70, WHR1, WIPF3, WLS, WNT11, WNT9A, WWOX, XKR4, ZBTB7B, ZC3H7A, ZCCHC10, ZDHHC21, ZDHHC22, ZFHX3, ZFP64, ZFPM2, ZMYND12, ZNF12, ZNF177, ZNF3, ZNF333, ZNF385B, ZNF559, ZNF559-ZNF177, ZNF653, ZNF804B, ZNF821, ZPLD1
Column: 41431_2020_699_MOESM1_ESM.xlsx-Table_S5_8-Table_S5_8_Enrichment_for_dbGaP_terms_in_the_gene_list_from_Table_S5_4_Entire_dataset
Caption: Version with tracked changes

Genes (796): ABCA1, ABCB1, ABCF1, ABHD14B, ABHD6, ACMSD, ACSL1, ADAM18, ADAM19, ADAM22, ADAMTS20, ADAMTS9, ADAMTSL1, ADCY9, ADD1, ADGB, ADGRF5, ADGRG6, ADGRL2, ADGRV1, ADK, AFF1, AFF3, AGBL4, AKAP6, ALDH1L2, ALDH9A1, AMIGO3, ANK3, ANKH, ANKRD33, ANKRD46, ANKRD6, ANKS1A, ANKS1B, ANO4, ANO6, AP3M1, APPL1, ARHGAP15, ARHGAP22, ARHGAP27, ARHGEF10L, ARHGEF28, ARHGEF3, ARHGEF38, ARID3C, ARID5B, ARL6IP6, ASIC2, ASTN2, ATF7IP, ATG16L1, ATP23, ATP5PB, ATRNL1, AUTS2, AVL9, AVPI1, B3GLCT, BBS1, BBS9, BFSP2, BMP1, BMPER, BPGM, BRINP2, C10orf90, C1QL1, C8orf34, CAAP1, CACHD1, CACNA1E, CACNA1S, CACNA2D2, CACNA2D3, CADPS, CAGE1, CAMK2B, CAMKMT, CAMKV, CAMSAP2, CAND2, CAPN13, CARMIL1, CATSPERG, CAVIN4, CCDC122, CCDC13, CCDC141, CCDC146, CCDC157, CCDC178, CCDC81, CCDC83, CCDC85A, CCDC91, CCHCR1, CCL19, CCL27, CCR3, CCSER1, CD34, CD36, CD96, CDH12, CDH18, CDK14, CDK6, CEMIP, CEP85L, CERCAM, CERS6, CFL1, CGAS, CHD3, CHIA, CHODL, CHST11, CIPC, CKM, CLDN12, CLVS2, CMAS, CMPK1, CNBD1, CNGB3, CNOT6L, CNTFR, CNTN2, CNTN5, CNTNAP2, CNTNAP5, CNTRL, COBLL1, COL25A1, COL6A3, CPNE1, CPPED1, CPVL, CREBZF, CRISPLD2, CSMD1, CSMD2, CSNK1G3, CSRNP3, CTIF, CTNNA2, CTNNA3, CTNNAL1, CTNND2, CUEDC1, CUTC, CUX1, CWC22, CXCR4, CYP4F22, DAB1, DAB2IP, DAG1, DCBLD1, DCC, DCTN3, DDAH1, DDR1, DEF6, DENND1A, DEPDC5, DFFA, DGKH, DHX15, DIAPH1, DIS3L, DLG2, DLGAP3, DLX6, DMAC1, DMKN, DMXL2, DNAI1, DOCK3, DOCK4, DPF3, DPP10, DPP3, DPYSL2, DRD2, DRD5, DSE, DTWD2, DUS2, DUSP26, DUSP4, DVL2, DYNC1I1, DYRK1A, DYSF, EBF2, EFNA3, EFNA4-EFNA3, EFNA5, EFR3A, EIF2B5, EIF3E, EIF4E3, ELAVL2, ELP1, EMC2, EMCN, EML1, EML4, ENOX1, EPDR1, EPHA5, EPHB1, EPHB3, EQTN, ERBB4, ERCC8, ERI3, ESR1, ESRRB, EXD2, EXOC4, EXTL1, EYA2, FAM110D, FAM114A1, FAM13A, FAM171A1, FAM171A2, FAM219A, FAM227B, FAM89A, FAR1, FASTKD4, FAXDC2, FBXL20, FCHO2, FHAD1, FHIT, FIGN, FMN1, FMN2, FMNL2, FN1, FNDC1, FREM1, FRMD4B, FRZB, FSTL5, FYCO1, FYN, G6PC3, GABARAP, GABBR2, GABRG2, GALNT13, GALNT16, GALNT17, GALNT3, GAS2L3, GFM1, GFPT1, GFRA1, GGCT, GIGYF2, GLI3, GLIS1, GMPPB, GNG12, GOLIM4, GOLT1B, GOPC, GPC5, GPC6, GPR141, GPR158, GPR42, GRB7, GRHL2, GRIN2B, GRIN3A, GRIP1, GRM1, GRM4, GRM5, GRM8, GSAP, GSN, GTF2B, GTF2H4, GTF3C1, GUCY1A1, GYS2, HAP1, HBE1, HBG2, HCN4, HDAC5, HDHD2, HESX1, HEXB, HHIPL1, HIBADH, HIVEP2, HIVEP3, HPSE2, HR, HRG, HSF2, HTR1E, IBTK, IFT122, IGFN1, IL11RA, IL17RD, IL7, INAVA, INKA2, INO80B, INSRR, INTS12, IP6K1, IQCF1, IREB2, ITGA7, ITIH4, ITK, ITM2B, JADE2, JAK2, JUP, KALRN, KATNIP, KBTBD2, KCNH1, KCNK1, KCNK2, KCNK6, KCNMB2, KCNMB3, KCNN3, KCTD16, KCTD8, KHDC1, KIAA0825, KIF16B, KIF21B, KIF24, KIRREL3, KIZ, KLC1, KLHL29, KLHL32, KRT5, KRT7, KRT75, KRTAP22-1, KRTAP3-2, KRTAP3-3, KRTAP6-2, L2HGDH, LAMA2, LAMC2, LARGE1, LARS2, LBH, LBX2, LCLAT1, LDB2, LEMD1, LGI1, LGI3, LHFPL2, LHX2, LIMD1, LINGO1, LINGO2, LIPJ, LOC124903372, LOC730098, LOXL1, LPAR6, LPP, LRMDA, LRP12, LRP1B, LRRC4C, LRRC52, LRRFIP1, LRRTM3, LRTM1, LSAMP, LSG1, LXN, LYPD6B, LYRM2, LYSMD2, LZTFL1, LZTR1, MAGI2, MAGI3, MAML3, MAP2, MAP2K1, MAP3K19, MAP3K20, MAP3K6, MAPK14, MARCHF11, MBD4, MCC, MCM3, MED27, MED4, MEP1A, MGAT4C, MGST3, MITF, MMP16, MMP20, MMP26, MOGS, MORN5, MOV10, MRPS22, MTERF3, MTPAP, MUSK, MVB12B, MYO1H, MYO3B, MYO5A, MYO5B, MYORG, NALCN, NALF1, NCALD, NCAM1, NCKAP5, NCMAP, NCOA2, NDUFAF1, NDUFAF2, NEDD4, NELL2, NENF, NFASC, NFATC2, NFS1, NGLY1, NHSL1, NKAIN3, NLGN1, NLRC5, NOPCHAP1, NOX4, NR1H4, NR2F6, NR4A3, NRG1, NRG3, NRXN3, NTNG1, NTRK1, NTRK3, NUAK1, NUP35, NUP88, NXPE1, NXPE2, NXPE4, OLFM3, OLIG2, OPRD1, OR51B5, OR51S1, OR6Y1, ORC3, OXR1, PADI4, PAFAH2, PALM2AKAP2, PARD3B, PAWR, PBX1, PCBP4, PCDH15, PCDH9, PCGF1, PCLO, PCNX2, PCSK5, PDE1A, PDE1C, PDE4D, PDE6C, PDIK1L, PDS5B, PDZD2, PEBP4, PELI1, PEX14, PEX5L, PHACTR2, PHACTR4, PHF23, PI4K2A, PIK3C2G, PIK3CA, PIK3R1, PIP4K2A, PKHD1, PKNOX2, PLAGL1, PLEKHA7, PLPP1, PLXDC1, PLXNA2, PLXNA4, PNPLA8, POC1B, PON1, PON3, POT1, POU2F3, PPARGC1A, PPM1J, PPP1R12B, PPP1R17, PPP2R5A, PPP3CA, PPP6C, PPP6R3, PRDM12, PRICKLE2, PRKG1, PRKG2, PRPF40A, PRR5L, PRSS3, PRSS51, PRSS55, PSD3, PSMA8, PSORS1C1, PSORS1C2, PTGS1, PTK2B, PTPRD, PTPRG, PTX3, PXDNL, RAB11FIP1, RAB14, RAB28, RAB3C, RABEP1, RALA, RARS1, RB1, RBFOX1, RBM12, RBM20, RBM33, RBM39, RBMS3, RCC1, RERGL, RFC3, RGMB, RGS22, RGS6, RGS7, RHOC, RIMS1, RMDN2, RMDN3, RMND1, RNF123, RNF14, RNF215, RNF220, RNF227, RNLS, ROMO1, ROR2, RPA3, RPL32, RPL4, RPP25L, RPSA, RTF1, RUNDC3B, RUNX1, SACM1L, SAMD8, SARDH, SAXO4, SCAI, SCARA5, SCG3, SCIMP, SCN2A, SCUBE1, SCUBE3, SDK2, SEC14L2, SELENOP, SEMA3C, SEMA6D, SENP8, SERTAD2, SEZ6L, SF3A1, SFTPC, SGCZ, SGIP1, SGK1, SGSH, SH3D19, SHC1, SHROOM3, SIPA1L2, SKA1, SLC14A2, SLC16A7, SLC16A9, SLC17A8, SLC1A1, SLC26A11, SLC29A4, SLC2A9, SLC30A2, SLC35F1, SLC39A8, SLC41A2, SLC41A3, SLC4A2, SLC5A4, SLC5A7, SLC7A2, SLC9A1, SLC9A4, SLCO1B1, SLCO1B3, SLCO1B3-SLCO1B7, SLCO3A1, SLIT3, SMIM12, SNAPC5, SNTB1, SOBP, SOST, SOX6, SPATA6L, SPMIP6, SPMIP7, SPOCK1, SPSB1, SPTBN5, SPX, SQOR, SSH1, SSPN, ST3GAL1, ST8SIA1, STAB2, STAC2, STIL, STMN2, STON2, STRBP, SUCLA2, SUGCT, SUSD5, SV2B, SVIL, SYT2, SYT7, SYTL1, SYTL2, TAF1L, TAF4B, TAFA3, TATDN3, TBC1D23, TBC1D4, TBCA, TBXAS1, TCF20, TCF4, TCP11, TDRD1, TEK, TENM2, TENM3, TEX10, TGFBR2, THAP7, THSD7B, TIPIN, TLE4, TLX1, TM4SF5, TMEFF1, TMEM126B, TMEM171, TMEM245, TMEM53, TMEM63C, TMOD3, TMT1B, TMTC1, TNFRSF10C, TNKS, TNPO1, TNRC18, TOMM20, TOR3A, TOX, TP53I11, TP63, TRAF1, TRAIP, TRIM63, TRIQK, TRNAU1AP, TSPAN13, TSPAN15, TSPAN18, TSPAN5, TSSK1B, TTC21A, TTC28, TTI1, TTLL11, TUBAL3, TXNDC11, TYR, UBA7, UBAP1, UBAP2, UBE2R2, UBTD1, UBTF, UMAD1, UNC5C, UNC80, UPP2, USH2A, USHBP1, USP44, USP47, UTRN, VAC14, VARS2, VEPH1, VPS54, VSTM4, VTI1A, VWA2, VWA8, VWC2, WBP1, WDFY4, WDR77, WLS, XIRP2, XYLB, YKT6, YTHDC2, ZDBF2, ZDHHC13, ZDHHC22, ZDHHC24, ZFHX3, ZFP64, ZFPM2, ZFYVE16, ZHX3, ZMAT3, ZNF177, ZNF3, ZNF365, ZNF385B, ZNF385D, ZNF442, ZNF559, ZNF559-ZNF177, ZNF560, ZNF653, ZNF76, ZPBP, ZWILCH
Column: 41431_2020_699_MOESM1_ESM.xlsx-Table_S5_9-Unnamed_9
Caption: Version with tracked changes

Paper: PMC7575549 (part 1 of 2)
